Gene lists read by software from the paper's tables and supplementary files (Rummagene). Names were converted to human gene symbols, whatever the organism studied; row order is not kept.

Genes (231): ZCCHC10, RPS17, GCA, SPG7, TRIM16, CYB5R3, RPL32, CSRP1, GSTK1, ABCF2, RPL22, RAN, REEP5, DHRS1, ELOF1, SPINK1, MGAT3, SLC29A3, EIF3F, SPTAN1, EIF2B3, UBL4A, PGRMC1, CDC26, IRF1, ACOX1, PARK7, C1QL2, RPL28, UBL7, PSMB9, RPL19, EMC8, ACBD7, MYL9, SPC24, IRF7, RPS29, RPL5, LGALS2, RPL8, PARP14, MT-CO2, RPS3A, TAPBP, RPS5, E2F4, TRAPPC5, PARP15, MLKL, CLDN14, RPLP2, RPL36, CYCS, VPS29, ZP4, NACA, NAGA, RPS16, POLR2D, ATP10D, SGK3, PSMB8, PIGP, RPL10A, MYD88, ASS1, PYCARD, EEF1A1, ZP2, ARSK, MTHFD2, PDCL3, ADGRE1, DNA2, RPS10, RPE, CFP, APBA1, RPL37A, TNIP1, EEF1D, RPS23, PDZD11, RPSA, RPS6, TCP1, IFIT5, SCP2, RTEL1, RPL30, RPL37, NR0B2, TAGLN, HSPA4, IFI44, SLC37A4, RPP30, RTN4, TAP1, PARP12, RPL18A, RPS24, SPARC, CLEC4E, PZP, RPS18, H1-10, GCHFR, HPX, UBE2E3, LMO2, UCK1, SAT1, RPL6, CORO1A, SNRPE, RPL21, FABP2, ARRDC2, FAU, RPS7, ASMTL, HELZ2, ARPC5, SACS, RPS3, PSMD11, RPS12, SH3BGRL, FLI1, POLR3K, ATP6V0C, PGAM1, RPL27A, DPYSL3, PPIA, ALAS1, SUB1, CPA1, CAP1, RPL7, USP18, ANXA1, RPL12, PSME2, STAT1, GMFG, RPS15, PCNA, RPS20, RACK1, RPL11, MX1, DNAJA2, GOT2, RPL3, HSPA8, BTD, NFKBIA, TRPV1, PSMB7, BTF3, IFI35, ZFYVE9, FRK, UBL3, C1QC, LGALS9, IGLL1, CD74, RPS14, MT-CO1, RPL13A, S100P, EIF4G3, NLRP5, DNAJA4, NDUFB2, ATP5IF1, CD9, PGM1, UROD, GFUS, SUGT1, FHIP2B, PFN2, NUPR1, RPL31, MOV10, CRYL1, MACROH2A2, RPS19, BCL2L14, FYB1, UBA52, RPS26, RTP3, HADHA, H2AX, RSAD2, EEF1G, RPS8, ZG16, ACOD1, PBX1, UBE3A, RNF213, PLAUR, MORF4L1, HERC6, GNL3, RPL10, HSP90AB1, RPLP0, PXMP2, SNRNP200, RPS25, NAMPT, RPL7A, EEF2, NCOA4, RPL23, NFX1, RPS4X, PLAC8L1, USP4, BANF1, RPL24, HHEX, COL1A2
Column: Miller_ConservationPhysiologyVDD_SupplementalTables_Final_Revised.xlsx-Table_S2_Discovery_Analysis-Unnamed_1
Caption: and Sockeye (PBP020), and combined Atlantic, Sockeye, Chum and Chinook salmon challenge datasets (PBP021) (**Table S1**)  Click here for additional data file

Genes (28): HERC6, IFI35, PSMB9, RAD1, IRF7, BANF1, LGALS3BP, IFIT5, IFI44, MID2, CD9, MX1, XAF1, PSMB8, HERC4, RTP3, FRK, RNF213, PXMP2, RIGI, GNL3, TRIM21, USP18, STAT1, PLAC8L1, CD68, PLAUR, SACS
Column: cox036.nxml--Gene_ID
Caption: only co-infecting agent affecting more than 5% of fish. Mortality reached 44% over the **3**  Differential regulation of individual biomarkers within the VDD panel in response to IHNv challenges, by species, jaundice/anemia in Chinook salmon, and diseases on salmon farms. In IHNv and jaundice studies, ‘Up’ refers to up-regulation of biomarkers in IHN diseased versus control or early infection salmon and ‘Variable’ refers to biomarkers that do not show continuous up-regulation post-challenge. GS-VDD refers to biomarkers that were identified via gene shaving. Differential regulation in the farm audit studies in Atlantic and Chinook salmon was determined by expression box plots (top 11 presented in Figure 7). Biomarkers were ranked by overall discrimination capabilities with those classified as ‘Top’ performing consistently across all studies, ‘Good’ showing strong classification ability in most studies, ‘Limited V-B’ showing limitations in classifications between viral and bacterial diseases (not including bacterial kidney disease), and ‘Viral-Healthy’ only showing classification between viral-mediated diseased and healthy individualsGene IDPXMP2IFIT5LGALS3BPNFX1typeVIG4DDX58MX1RSAD2VAR1IFI44HERC6TRIM21CD9RAD1SACSXAF1RTP3STAT1FRKVIG10GVINP1HERC4MHC1RNF213USP18VIG1BANF1PLAURPLAC8L1CD68DICTYIFI35IFIH1IRF7GNL3PSMB9TRIM1PSMB8ZFP9

Genes (30): RAD1, STAT1, GNL3, XAF1, HERC6, PLAC8L1, RIGI, HERC4, PSMB8, IFI35, IRF7, LGALS3BP, IFIH1, IFIT5, IFI44, PLAUR, PXMP2, PSMB9, RSAD2, SACS, TRIM21, MID2, FRK, USP18, MX1, RTP3, BANF1, RNF213, CD68, CD9
Column: cox036.nxml--Audit_1

Paper: PMC5499884
